Source: Rummagene, which extracts columns of genes from supplementary tables. Genes are given as human symbols even where the study used another organism, and not in the table's order.

Genes (7): KRT9, KRT7, KRT5, KRT10, KRT3, KRT4, KRT1
Column: 12888_2017_1211_MOESM1_ESM.docx-8-Unnamed_0; 12888_2017_Article_1211.nxml--Unnamed_0
Caption: and the 7-item depression scale on the DASS-21 questionnaire are shown. Out of the 3**5**  Concept mapping K10 and ICECAP-A relationships by mental health themes (%)K1K2K3K4K5K6K7K8K9K10

Paper: PMC5289054
